Paper: PMC10235018
Gene lists read by software from the paper's tables and supplementary files (Rummagene). Names were converted to human gene symbols, whatever the organism studied; row order is not kept.

Column: 42003_2023_Article_4941.pdf-4-MAGI2
Genes (5): MLPH, OXSM, RHBDD2, SLCO1B1, ZNF48

Column: 42003_2023_4941_MOESM4_ESM.xlsx-Supplementary_Data_1f-Unnamed_5
Caption: analysis (GSEA), 66 categories were universally upregulated in HEK293T cells of C9orf89-CKO (Supplementary Data **1a**)  Supplementary Data 1
Genes (29): BMP1, BMP2, BMP3, BMP4, BMP6, BMP7, CMTM3, CMTM7, CMTM8, CXCL12, CXCL16, FLT3LG, GDF7, GPI, GRN, IL17D, IL23A, INHA, INHBA, KITLG, LIF, NAMPT, TGFB3, THPO, TIMP1, TNFSF13, TSLP, TXLNA, WNT5A

Column: 42003_2023_4941_MOESM4_ESM.xlsx-Supplementary_Data_1f-Unnamed_10
Caption: analysis (GSEA), 66 categories were universally upregulated in HEK293T cells of C9orf89-CKO (Supplementary Data **1a**)  Supplementary Data 1
Genes (17): AREG, BMP2, BMP3, C5, CD70, CMTM1, CMTM7, CRLF1, CXCL12, CXCL16, CXCL6, GDF6, GPI, GRN, TGFB1, THPO, TXLNA

Column: 42003_2023_4941_MOESM4_ESM.xlsx-Supplementary_Data_1f-Unnamed_15
Caption: analysis (GSEA), 66 categories were universally upregulated in HEK293T cells of C9orf89-CKO (Supplementary Data **1a**)  Supplementary Data 1
Genes (18): BMP2, BMP3, BMP7, C5, CKLF, CMTM1, CMTM7, CXCL12, CXCL16, CXCL6, GDF10, GDF6, GDF7, GRN, TGFB1, TIMP1, TXLNA, WNT5A

Column: 42003_2023_4941_MOESM4_ESM.xlsx-Supplementary_Data_1g-Unnamed_5
Caption: analysis (GSEA), 66 categories were universally upregulated in HEK293T cells of C9orf89-CKO (Supplementary Data **1a**)  Supplementary Data 1
Genes (20): COL16A1, CYP1B1, DPP4, FBN1, FERMT1, FOXC2, ITGA4, ITGB1, ITGB1BP1, ITGB2, ITGB4, ITGB5, MUC1, NPNT, PDE3B, PODXL, SNAI2, SYK, TESC, WNK1

Column: 42003_2023_4941_MOESM4_ESM.xlsx-Supplementary_Data_1g-Unnamed_10
Caption: analysis (GSEA), 66 categories were universally upregulated in HEK293T cells of C9orf89-CKO (Supplementary Data **1a**)  Supplementary Data 1
Genes (15): EPHA2, EPHA8, FERMT1, FOXC2, ITGA4, ITGAV, ITGB1, ITGB1BP1, ITGB2, ITGB4, LYN, PODXL, PTPN6, RET, TESC

Column: 42003_2023_4941_MOESM4_ESM.xlsx-Supplementary_Data_1g-Unnamed_15
Caption: analysis (GSEA), 66 categories were universally upregulated in HEK293T cells of C9orf89-CKO (Supplementary Data **1a**)  Supplementary Data 1
Genes (25): ADA, CIB1, CRK, CRKL, CYP1B1, DPP4, EPHA2, EPHA8, FBN1, FERMT1, ITGA2, ITGA5, ITGAV, ITGB1BP1, ITGB5, NPNT, PDE3B, PIEZO1, PODXL, PTPN6, RAC3, RET, SNAI2, SYK, WNK1

Column: 42003_2023_4941_MOESM2_ESM.pdf-0-Non-target
Caption: green to red with illumination from ultraviolet (UV) light (405 nm laser) (Supplementary Fig. **1**)  Supplementary Information
Genes (6): CATSPERQ, CCDC186, CIMAP1D, KCNJ5, OXSM, S100A4

Column: 42003_2023_4941_MOESM2_ESM.pdf-0-ACTRT2
Caption: green to red with illumination from ultraviolet (UV) light (405 nm laser) (Supplementary Fig. **1**)  Supplementary Information
Genes (7): ESYT1, KRT14, MICOS13, OR4M2, PDZD8, SCHIP1, VIL1

Column: 42003_2023_4941_MOESM2_ESM.pdf-0-AQP6
Caption: green to red with illumination from ultraviolet (UV) light (405 nm laser) (Supplementary Fig. **1**)  Supplementary Information
Genes (7): FAM25A, GATD3, LRRC40, OR5J2, PIAS3, SETD9, ZFAND6

Column: 42003_2023_4941_MOESM2_ESM.pdf-0-ATP4A
Caption: green to red with illumination from ultraviolet (UV) light (405 nm laser) (Supplementary Fig. **1**)  Supplementary Information
Genes (7): CHMP6, IL2RG, MAGI2, OR8U3, RAC2, SLCO1B1, ZFP62

Column: 42003_2023_4941_MOESM2_ESM.pdf-0-C9orf89
Caption: green to red with illumination from ultraviolet (UV) light (405 nm laser) (Supplementary Fig. **1**)  Supplementary Information
Genes (7): ENAM, KCNAB1, MLPH, OTUB2, RHBDD2, STAP1, ZNF48

Column: 42003_2023_4941_MOESM2_ESM.pdf-8-ODF3L2
Caption: green to red with illumination from ultraviolet (UV) light (405 nm laser) (Supplementary Fig. **1**)  Supplementary Information
Genes (7): CCDC186, CHMP6, ERVV-1, S100A4, SETD9, SLCO1B1, STAP1

Column: 42003_2023_4941_MOESM2_ESM.pdf-8-MLPH
Caption: green to red with illumination from ultraviolet (UV) light (405 nm laser) (Supplementary Fig. **1**)  Supplementary Information
Genes (7): AQP6, ATP4A, ENAM, ESYT1, FAM25A, OXSM, ZFP62

Column: 42003_2023_4941_MOESM2_ESM.pdf-9-Gene
Caption: green to red with illumination from ultraviolet (UV) light (405 nm laser) (Supplementary Fig. **1**)  Supplementary Information
Genes (8): ACTRT2, CARD19, GATD3, KCNAB1, MAGI2, RHBDD2, VIL1, ZFAND6

Column: 42003_2023_4941_MOESM2_ESM.pdf-9-Gene_1
Caption: green to red with illumination from ultraviolet (UV) light (405 nm laser) (Supplementary Fig. **1**)  Supplementary Information
Genes (8): IL2RG, KCNJ5, MICOS13, OR4M2, OTUB2, PDZD8, PIAS3, SCHIP1

Column: 42003_2023_4941_MOESM2_ESM.pdf-11-Antibody
Caption: green to red with illumination from ultraviolet (UV) light (405 nm laser) (Supplementary Fig. **1**)  Supplementary Information
Genes (8): CARD19, CXCL12, DCK, GATD3, MAGI2, MICOS13, MLPH, RHBDD2

Column: 42003_2023_4941_MOESM7_ESM.xlsx-Values_for_the_graph_in_Fig_2b-Values_for_the_graph_in_Figure_2b
Caption: Source data used in Figs. 2–**4**  Supplementary Data 4
Genes (38): ACTRT2, AQP6, ATP4A, CARD19, CATSPERQ, CCDC186, CHMP6, CIMAP1D, ENAM, ESYT1, FAM25A, GATD3, IL2RG, KCNAB1, KCNJ5, KRT14, LRRC40, MAGI2, MICOS13, MLPH, OR4M2, OR5J2, OR8U3, OTUB2, OXSM, PDZD8, PIAS3, RAC2, RHBDD2, S100A4, SCHIP1, SETD9, SLCO1B1, STAP1, VIL1, ZFAND6, ZFP62, ZNF48

Column: 42003_2023_4941_MOESM7_ESM.xlsx-Values_for_the_graph_in_Fig_2c-Values_for_the_graph_in_Figure_2c
Caption: Source data used in Figs. 2–**4**  Supplementary Data 4
Genes (11): ACTRT2, CARD19, ENAM, GATD3, MAGI2, MICOS13, MLPH, OXSM, RHBDD2, SLCO1B1, ZNF48
